Paper: PMC6835980
Source: Rummagene, which extracts columns of genes from supplementary tables. Genes are given as human symbols even where the study used another organism, and not in the table's order.

Column: pharmaceutics-11-00536.nxml--Gene_Code
Caption: by drug treatment. The 10 strongest up-/downregulated proteins are shown in Table 4 and **Table 5**  Strongest downregulated proteins after EPX treatmentPIK3AP1SATL1IREB2FAM177A1SCCPDHMSMO1TP53I3PEX3DCUN1D3QTRTD1
Genes (10): FAM177A1, SATL1, MSMO1, QTRT2, PIK3AP1, PEX3, SCCPDH, TP53I3, DCUN1D3, IREB2
